Paper: PMC7116610
Gene lists read by software from the paper's tables and supplementary files (Rummagene). Names were converted to human gene symbols, whatever the organism studied; row order is not kept.

Column: v1.xml-Table_1-mRNA_expression
Genes (5): GRB14 PIGC STAB1 TBX15 WARS1
